Paper: PMC7480074
Source: Rummagene, which extracts columns of genes from supplementary tables. Genes are given as human symbols even where the study used another organism, and not in the table's order.

Column: v1.xml-Table_9-Protein
Genes (17): ABCB11, ABCB4, ABCC3, ABCC4, ABCG2, SLC10A1, SLC10A2, SLC22A7, SLC22A8, SLC22A9, SLC47A1, SLC47A2, SLCO1A2, SLCO1B1, SLCO1B3, SLCO2B1, SLCO4C1

Column: v1.xml-Table_9-Gene_s
Genes (24): ABCB1, ABCB11, ABCB4, ABCC1, ABCC2, ABCC3, ABCC4, ABCG2, SLC10A1, SLC10A2, SLC22A1, SLC22A11, SLC22A2, SLC22A6, SLC22A7, SLC22A8, SLC22A9, SLC47A1, SLC47A2, SLCO1A2, SLCO1B1, SLCO1B3, SLCO2B1, SLCO4C1
